Paper: PMC12415510
Source: Rummagene, which extracts columns of genes from supplementary tables. Genes are given as human symbols even where the study used another organism, and not in the table's order.

Column: br-23-05-02048.nxml-Table_I-Gene
Genes (8): CASP3, GAPDH, BAX, TNFRSF1A, FAS, NFKB1, FASLG, BCL2
